Paper: PMC3500769 (part 1 of 3)
Gene lists read by software from the paper's tables and supplementary files (Rummagene). Names were converted to human gene symbols, whatever the organism studied; row order is not kept.

Column: srep00875.nxml--Hubs
Caption: TF hubs NFκB, SP1 and MYC only regulate a smaller number of target genes (**Table 1**)  The statistics of the 11 TF hubs' regulated genes and their corresponding commonly-regulated genes across the four time points, 0, 1, 4 and 24 hours, respectivelyERαMYCGATA3XBP1AP1CEBPHNF3αNFκBOCT1PAX2SP1
Genes (7): CEBPA, GATA3, JUN, MYC, PAX2, SP1, XBP1

Column: srep00875-s3.xls-AP1-Time_0
Caption: Supplementary InformationSuppl. File 2
Genes (204): ACER3, ACP6, AMPD1, AP4B1, AP4E1, APCDD1L, APPBP2, ARFGEF2, ARNT, ARPP19, ARRB1, ATOSA, ATP1A1, ATP4A, ATP8B4, AXDND1, BAGE, BCAS1, BCAS2, BCAS3, BCAS4, BCL2L1, BCL2L15, BMP7, BRIP1, CA4, CASQ2, CBLN4, CDC27, CDYL2, CEP128, CHCT1, CHD6, CHEK2, CIMIP1, CLTC, COP1, CSAD, CSDE1, CTCFL, CYP19A1, CYP24A1, DCLRE1B, DEFB118, DEFB121, DENND2C, DHX32, DNM3, DOK5, DPF3, DTWD1, DUSP15, ESD, EYA2, FAM217B, FAM227B, FANK1, FGF7, FLG2, FOXA1, FSHB, GABPB2, GALC, GLDN, GPATCH2, HCK, HDC, HEATR6, HIPK1, HMCN1, HMGCS2, HRNR, HSPA2, HYDIN, IER5, INTS2, IVNS1ABP, KCND3, KCNK2, L3HYPDH, LEO1, LIMA1, LIPI, LRCH1, LRRC42, LRRC49, LUZP2, MAB21L3, MAGI3, MED13, MIPOL1, MPHOSPH6, MRPL9, MYO5A, MYO5C, MYOM1, NACA2, NAV1, NBPF1, NBPF10, NBPF11, NBPF15, NBPF20, NBPF4, NCOA3, NEK7, NHLH2, NOTCH2, NPEPL1, NRAS, NTNG1, NUFIP1, OLFML3, PARD6B, PARN, PCK1, PDE4DIP, PECAM1, PFDN4, PHACTR3, PHTF1, PLCG1, PMEPA1, POTEB, PPM1D, PPM1E, PRELID3B, PREX1, PRKAB2, PRMT6, PTPN22, PTPRT, PTRH2, RAB22A, RAD51C, RAE1, RBM38, RELT, RIPOR3, RNF115, RO60, RPS6KB1, RSBN1, S100A10, SAMD11, SEC14L1, SEC22B, SEL1L, SERPINA9, SIKE1, SKA2, SLC22A15, SLC25A21, SLC25A24, SLC27A2, SNRPE, SPO11, SPPL2A, SRGAP1, STX16, SULF2, SYCP1, SYT6, TAFA2, TBX2, TBX4, TEX14, TEX2, TFAP2C, TGFB2, TIPE3, TMEM121, TMOD3, TMX4, TOP1, TPX2, TRIM33, TRIM37, TRMT1L, TRPM7, TSC22D1, TSG101, TSHB, TSHZ2, TSPAN2, TTC6, TTLL9, TUBD1, USP14, USP32, VAC14, VANGL1, VAPB, VAV3, VMP1, WDR72, XPR1, ZBP1, ZC3H13, ZDHHC7, ZHX3, ZMYND8, ZNF217, ZNF254

Column: srep00875-s3.xls-AP1-Time_1
Caption: Supplementary InformationSuppl. File 2
Genes (305): AMPD1, ANGEL1, AP4B1, AP4E1, APCDD1L, APIP, APPBP2, AREL1, ARFGEF2, ARNT, ARRB1, ASTN1, ATOSA, ATP1A1, ATP4A, ATP5MJ, ATP6V1G3, ATP8B4, AVPR1B, BAGE, BAGE4, BCAS1, BCAS2, BCAS3, BCAS4, BCL2L1, BCL2L15, BCL9, BEST3, BMP7, BRIP1, BTBD7, C1orf116, CA4, CACNA1E, CASQ2, CBLN4, CCDC177, CCN1, CCNK, CD101, CD1D, CD55, CDC27, CDH13, CDH4, CEP128, CERS2, CFL2, CGN, CHCT1, CHD1L, CHD6, CHEK2, CHIT1, CIMIP1, CLEC14A, CR1, CR2, CRNN, CSDE1, CTCFL, CYP19A1, CYP24A1, DBNDD1, DCLRE1B, DEFB118, DEFB123, DENND2C, DHX32, DLST, DMXL2, DOK5, DTWD1, DUSP15, EFCAB3, EHF, ELF5, ENSA, ESD, ESRRG, EYA2, FAM227B, FANCM, FANK1, FCHSD2, FGF7, FOXA1, FUT8, GABPB2, GINS2, GJA8, GNAS, GNB5, GPATCH2L, GPHN, HAO1, HCK, HDC, HEATR6, HECTD2, HFM1, HIPK1, HM13, HMCN1, HMGCS2, HORMAD1, HRNR, HTR2A, HYDIN, IER5, IL24, INTS2, IQSEC3, IVNS1ABP, KCND3, LAMC1, LAMP5, LDHAL6A, LDHD, LEO1, LIPI, LRCH1, LRRC42, MAB21L3, MAGI3, MAP4K5, MARCHF10, MC3R, MCL1, MED13, MED6, METTL9, MICAL2, MIPOL1, MNAT1, MR1, MRPL9, MTHFSD, MYLK2, MYO5A, MYO5C, NACA2, NBPF1, NBPF10, NBPF11, NBPF15, NBPF20, NBPF4, NCOA3, NEU3, NFATC2, NGF, NHLH2, NKX2-1, NPEPL1, NRAS, NRXN3, NTNG1, NUP107, OLFML3, ONECUT1, P2RY2, P4HA3, PAPPA2, PARD6B, PARN, PCK1, PCNX1, PDE4DIP, PDRG1, PDZK1, PECAM1, PEX11B, PFDN4, PHOX2A, PHTF1, PICALM, PLA2G4A, PLCG2, PLEKHA6, PMEPA1, PML, POTEB, PPM1D, PPM1E, PPP4R4, PRELID3B, PREX1, PRKAB2, PRKCH, PRMT6, PRR11, PSMA8, PTPN22, PTPRC, PTPRT, RAB22A, RAB29, RAD51B, RAD51C, RAE1, RBFOX1, RBM38, REG4, RELT, REN, RGS6, RHEX, RIPOR3, RO60, RORC, RPS6KB1, RSBN1, RTEL1, RUBCNL, S100A11, SALL4, SCG3, SEC14L1, SEC22B, SEL1L, SERPINA1, SIKE1, SIPA1L1, SIX1, SIX6, SKA2, SLC22A15, SLC24A3, SLC25A21, SLC25A24, SLC27A2, SLC38A6, SLC60A1, SNRPE, SOS2, SOX6, SPATA17, SPCS2, SPO11, SPPL2A, SRGAP1, STX16, STX6, SULF2, SYCP1, SYCP2, SYT6, SYTL2, TAFA2, TBX2, TBX4, TCHHL1, TEAD1, TEX14, TEX2, THEM4, TIPE3, TLK2, TMCC2, TMEM121, TMEM183A, TMOD2, TMOD3, TNNI1, TOP1, TPX2, TRIM33, TRIM37, TRIM9, TRPM7, TSC22D1, TSHB, TSHZ2, TSPAN2, TTC6, TTLL5, TTLL9, TUBD1, USP14, USP32, USP50, USP8, UVRAG, VAC14, VANGL1, VAPB, VAV3, VMP1, WDR20, WDR72, WIF1, WWOX, XKR7, XPR1, ZBP1, ZC2HC1C, ZDHHC13, ZMYND8, ZNF205, ZNF217, ZNF254, ZNF281, ZNF285

Column: srep00875-s3.xls-AP1-Time_4
Caption: Supplementary InformationSuppl. File 2
Genes (236): ADCY9, AMPD1, ANKRD11, AP4B1, AP4E1, APCDD1L, APPBP2, ARFGEF2, ATG2B, ATP1A1, ATP4A, ATP8B4, AVPR1A, AVPR1B, B3GALT2, BAGE, BAGE4, BCAS1, BCAS2, BCAS3, BCAS4, BCL2L1, BCL9, BMAL1, BMP7, BRIP1, BTG2, CA10, CA4, CACNA1E, CAMK1D, CASQ2, CBLN4, CD160, CD1D, CD44, CD5L, CDC27, CEP128, CFL2, CHCT1, CHD6, CHEK2, CIITA, CIMIP1, CSDE1, CTCFL, CTSZ, CYP24A1, DCLRE1B, DEFB123, DENND2C, DKK3, DMXL2, DOK5, EFCAB3, EML1, EMSY, ENSA, ESD, ETS2, EYA2, FANCA, FANK1, FBXO3, FBXO31, FBXO33, FGF7, FOXA1, FRMD6, FUT8, GINS2, GNAS, GPATCH2, GPC5, GPHN, GSTZ1, HAO1, HDC, HEATR6, HIPK1, HMCN1, HRNR, HTR2A, HYDIN, INTS2, ITGA10, ITPK1, JDP2, KCND3, KCNH5, KCNJ12, KCNK2, KCTD3, KIAA0040, KIAA0513, KIF16B, KRT81, KRT9, L3MBTL4, LPIN3, LRRC42, MAB21L3, MAF, MC3R, MDGA2, MED13, MIPOL1, MON1B, MRC2, MRGPRX1, MSRB1, MSRB3, MYO5A, NACA2, NAP1L1, NBPF1, NBPF10, NBPF11, NBPF20, NCKAP1L, NCOA3, NEK7, NFASC, NGF, NHLH2, NID1, NKX2-3, NPC2, NPEPL1, NRAS, NRXN3, NTNG1, OLFML3, ONECUT1, OR9K2, PAK5, PAPPA2, PARD6B, PARN, PCBP3, PCF11, PCK1, PDE4DIP, PDIK1L, PECAM1, PFDN4, PICALM, PLA2G4A, PLCG1, PLCG2, PMEPA1, POTEB, PPFIA2, PPM1D, PPM1E, PPP1R12A, PPP1R12B, PREX1, PRKAB2, PRKCH, PRMT6, PRPF40B, PTPN22, PTPRT, RAB13, RAB22A, RAD51C, RAE1, RBM38, REG4, RGS5, RIPOR3, RPS6KB1, RRP15, RSBN1, RTEL1, S100A11, SEC22B, SIKE1, SKA2, SLC22A15, SLC25A24, SLC27A2, SLCO4A1, SMG8, SOAT2, SPATA17, SPO11, SPPL2A, STX16, STX6, SULF2, SYCP1, SYT17, SYT6, TBK1, TBX2, TBX4, TCHHL1, TEX14, TEX2, TGFB2, TIPE3, TMEM121, TMTC2, TNR, TP53TG3, TRIM33, TRIM37, TRIM9, TSEN15, TSHB, TSHZ2, TSPAN2, TTC7B, TTLL5, TUBD1, USH1C, USP14, USP32, USPL1, VAC14, VANGL1, VAPB, VAV3, VMP1, WDR72, XPR1, ZBP1, ZFP64, ZMYND8, ZNF217, ZNF254, ZNF285, ZNF563

Column: srep00875-s3.xls-AP1-Time_24
Caption: Supplementary InformationSuppl. File 2
Genes (196): ADAR, ADCK1, AMPD1, AP1G1, AP4B1, AP4E1, APCDD1L, APPBP2, ARFGEF2, ATOSA, ATP1A1, ATP4A, ATP8B4, BAGE, BAGE4, BAZ1A, BCAS1, BCAS2, BCAS3, BCAS4, BCL2L15, BCL9, BMP7, BRIP1, BTBD7, C14orf39, C1orf21, CA4, CACNA1E, CAMSAP2, CASQ2, CBLN4, CCM2L, CDC27, CDYL2, CHCT1, CHD6, CHEK2, CIMIP1, CLTC, CMC2, CSDE1, CTCFL, CYP19A1, CYP24A1, DCLRE1B, DDAH1, DEFB118, DEFB121, DEFB123, DENND2C, DHX32, DHX40, DMXL2, DOK5, DTWD1, ESD, EYA2, FANK1, FBXO28, FBXO31, FGF7, FLVCR2, FOXA1, FUT8, GABPB2, GDAP2, GNAS, GSTZ1, HAO1, HDC, HEATR6, HIPK1, HM13, HRNR, HYDIN, IER5, IL24, INTS2, KCND3, KCNH5, KCNK2, LCP1, LEO1, LRCH1, LRRC42, LRRN2, MAB21L3, MAPK6, MC3R, MED13, METTL9, MIA2, MIPOL1, MYO5A, MYO5C, NACA2, NBPF1, NBPF10, NBPF11, NBPF15, NBPF20, NBPF4, NCOA3, NGF, NHLH2, NOTCH2, NPEPL1, NRAS, NTNG1, OLFML3, ONECUT1, OPTC, P2RY6, PARD6B, PARN, PC, PCK1, PDE4DIP, PDIK1L, PECAM1, PFDN4, PI4KB, PKP1, PMEPA1, PPM1D, PPM1E, PREX1, PRMT6, PTPN22, PTPRC, PTPRT, RAB22A, RAD51C, RAE1, RALGAPA1, RBM38, RFWD3, RGS6, RIPOR3, RPS6KB1, RSBN1, S100A10, S100A11, SAMD11, SEC14L1, SEC16B, SEC22B, SIKE1, SKA2, SLC22A15, SLC25A24, SLC27A2, SLC39A9, SPO11, STX16, SULF2, SYCP1, SYT6, TBX2, TBX4, TCHHL1, TEAD1, TEX14, TEX2, TLK2, TMOD2, TNNT2, TOP1, TPX2, TRIM33, TRIM37, TRPM7, TSG101, TSHB, TSHZ2, TSPAN2, TUBD1, UBE2T, USP14, USP32, USP50, USP8, UVRAG, VAC14, VANGL1, VAPB, VAV3, VMP1, WDR72, XPR1, ZBP1, ZFP64, ZHX3, ZMYND8, ZNF217

Column: srep00875-s3.xls-CEBP-Time_0
Caption: Supplementary InformationSuppl. File 2
Genes (270): AMHR2, AMPD1, AP4B1, AP4E1, APCDD1L, APPBP2, ARFGEF2, ARHGEF18, ARL4D, ARNT, ATOSA, ATP1A1, ATP4A, ATP8B4, AXDND1, BAGE, BAGE4, BCAS1, BCAS2, BCAS3, BCAS4, BCL2L1, BCL2L15, BMP7, BRIP1, C1orf116, CA4, CACNG5, CASQ2, CBLN4, CCN1, CD160, CDC27, CDH13, CDYL2, CELF3, CEP128, CEP350, CHCT1, CHD6, CHEK2, CHURC1, CIMIP1, CLTC, CNOT2, COP1, COX16, CRNN, CSDE1, CTCFL, CYP24A1, DCC, DCLRE1B, DEFB118, DEFB121, DEFB123, DENND2C, DHX32, DHX40, DMXL2, DOK5, DORIP1, DTWD1, DUSP15, EEIG2, ESD, EXD2, EYA2, FAM227B, FANK1, FGF7, FLG2, FOXA1, FSHB, GABPB2, GLDN, GNAS, GNB5, GON7, GPATCH2, GPHN, GPHRB, GPRIN2, HAO1, HCK, HDC, HEATR6, HIF1A, HIPK1, HMCN1, HMGCS2, HRNR, HTR2A, HYDIN, ID1, IER5, INTS2, KCND3, KCNJ12, KCNK13, KDM5B, KLHL20, LEMD3, LEO1, LIMA1, LIN7A, LRCH1, LRFN5, LRRC42, LRRN2, LYSMD2, MAB21L3, MACROD2, MAGI3, MAPK6, MAX, MBIP, MBTPS1, MED13, MIPOL1, MPHOSPH6, MTIF3, MYO5A, MYO5C, MYOM1, NACA2, NAV1, NBPF1, NBPF10, NBPF11, NBPF15, NBPF20, NBPF4, NCOA3, NEK7, NEK9, NGF, NHLH2, NIBAN1, NLE1, NOTCH2, NPEPL1, NR5A2, NRAS, NRXN3, NTNG1, NUCKS1, OLFML3, ONECUT1, PAAF1, PARD6B, PARN, PCK1, PDE3A, PDE4DIP, PECAM1, PEX11B, PFDN4, PHACTR3, PHLDA3, PHTF1, PHYHIPL, PLCG1, PLCG2, PMEPA1, POTEB, PPM1D, PPM1E, PRDM15, PRELID3B, PREX1, PRKAB2, PRKCH, PRMT6, PRR13, PTPN22, PTPRC, PTPRT, PTRH2, QSOX1, RAB22A, RAB29, RAD51C, RAE1, RBM38, RDH12, REG4, RELT, RGSL1, RIPOR3, RO60, RPS6KB1, RSBN1, RTEL1, S100A10, S100A11, SAMD11, SCG3, SEC14L1, SEC22B, SEL1L, SHCBP1L, SIKE1, SKA2, SLC22A15, SLC25A21, SLC25A24, SLC25A44, SLC27A2, SMG8, SNRPE, SPATA17, SPO11, SRGAP1, SSTR1, STX16, STX6, SULF2, SYCP1, SYNE2, SYT6, TARS2, TBX2, TBX4, TCHHL1, TEX14, TEX2, TFAP2C, THEM4, TIPE3, TMOD2, TMOD3, TMX4, TOP1, TPR, TPX2, TRIM33, TRIM37, TRPM7, TSG101, TSHB, TSHR, TSHZ2, TSPAN2, TTC6, TTLL9, TUBD1, UEVLD, USP14, USP15, USP32, USP50, USP8, UVRAG, VAC14, VANGL1, VAPB, VAV3, VMP1, VPS45, WDR72, WDR74, XPR1, ZBP1, ZC3H13, ZDHHC7, ZFYVE26, ZHX3, ZMYND8, ZNF217

Column: srep00875-s3.xls-CEBP-Time_1
Caption: Supplementary InformationSuppl. File 2
Genes (424): AAMDC, ABL2, ADAM21, ADORA1, AMPD1, ANGEL1, ANKRD11, ANO1, ANP32E, AP4B1, AP4E1, APCDD1L, APPBP2, ARFGEF2, ARHGEF18, ARL4D, ASTN1, ATL1, ATOSA, ATP1A1, ATP4A, ATP6V1G3, ATP8B4, ATP9A, AVPR1A, AVPR1B, B3GNT6, BAGE, BAGE4, BCAS1, BCAS2, BCAS3, BCAS4, BCL2L1, BCL2L10, BCL2L15, BCL9, BMP7, BRINP3, BRIP1, BRMS1L, BTG2, BTRC, C1orf116, C1orf21, C1orf53, C4BPB, CA4, CACNA1C, CACNA1E, CAMSAP2, CAND1, CASQ2, CBLN4, CCDC177, CCDC83, CCM2L, CCN1, CD101, CD160, CD1D, CD44, CD58, CDC27, CDC50B, CDH13, CDH4, CDKL1, CDYL2, CELF3, CEP128, CHCT1, CHD1L, CHD6, CHEK2, CHIT1, CIMIP1, CIPC, CLEC14A, CLTC, CMC2, CNTNAP4, CPB2, CR1, CR2, CRISPLD2, CSDE1, CSRP1, CTCFL, CTSS, CYP19A1, CYP24A1, DCAF5, DCC, DCLRE1B, DEFB118, DEFB119, DEFB123, DENND2C, DHRS7, DHX32, DHX40, DLST, DMXL2, DOK5, DORIP1, DPT, DPY19L2, DTD1, DTWD1, DUSP15, DYRK3, EEIG2, EIF4B, ELF5, EML1, EML5, EMSY, ERG28, ESD, ESR2, EVL, EYA2, FAM20B, FAM227B, FANK1, FAR1, FASLG, FCF1, FCHSD2, FGF7, FLG2, FLRT2, FMO2, FMO5, FMOD, FOXA1, FRMD6, FUT8, GABPB2, GAN, GDAP2, GJA8, GMFB, GNAS, GNB5, GNS, GPALPP1, GPATCH2L, GPHN, GPR139, GSG1L, GTF2A1, HAO1, HCK, HEATR6, HIPK1, HJV, HM13, HMCN1, HMGCS2, HORMAD1, HOXC13, HRNR, HSD17B2, HTATIP2, HTR2A, HYDIN, IER5, INTS2, IVNS1ABP, JDP2, KCND3, KCNH5, KCNK2, KCNT2, KIAA0586, KIFAP3, KLHDC4, LCP1, LDHC, LEO1, LIMA1, LRCH1, LRFN5, LRRC42, LRRC4C, LRRN2, MAB21L3, MACROD2, MAF, MAGI3, MAPK6, MARCHF10, MARK3, MBTPS1, MC3R, MCL1, MDM4, MED13, MED6, METTL15, MICAL2, MIDEAS, MIPOL1, MLH3, MNAT1, MON2, MPHOSPH6, MR1, MROH9, MRPL48, MTHFSD, MTIF3, MYLK2, MYO5A, MYO5C, MYRFL, NACA2, NAV1, NBPF1, NBPF10, NBPF11, NBPF15, NBPF20, NBPF4, NCF2, NCOA3, NECAB2, NEU3, NGF, NHLH2, NLE1, NOTCH2, NPEPL1, NRAS, NRXN3, NTNG1, NUFIP1, NUMA1, NUMB, NUP107, OLFML3, ONECUT1, OTUD7B, PAK1, PALS1, PAPLN, PAPPA2, PARD6B, PARN, PCK1, PCNX1, PDC, PDE3A, PDE4DIP, PDZK1, PECAM1, PFDN4, PHACTR3, PHGDH, PHTF1, PLA2G4A, PLCG1, PLCG2, PLEK2, PLEKHB1, PLXDC2, PMEPA1, POGZ, POTEB, PPM1A, PPM1D, PPM1E, PPP1R12B, PPP1R36, PPP4R3A, PPP6R3, PREX1, PRMT3, PRMT6, PRPF3, PRR13, PSMA8, PSMB4, PTPN22, PTPRB, PTPRC, PTPRM, PTPRT, RAB22A, RAB29, RAB3IP, RABGAP1L, RAD51B, RAD51C, RAE1, RBFOX1, RBM38, RBM4B, RC3H1, REG4, RELT, RGS6, RGS8, RGSL1, RHEX, RIPOR3, RO60, RPL10L, RPS3, RPS6KB1, RSBN1, RTEL1, RUBCNL, S100A10, S100A11, SALL4, SAXO6, SDR42E1, SEC14L1, SEC16B, SEC22B, SEL1L, SELL, SIKE1, SIPA1L1, SIX6, SKA2, SLC11A2, SLC22A15, SLC24A3, SLC25A21, SLC25A24, SLC27A2, SLC38A6, SLC60A1, SLC8A3, SLIRP, SOX13, SP1, SPATA17, SPCS2, SPO11, SPPL2A, SPTLC2, SRGAP1, STX16, STX6, SULF2, SYCP1, SYT6, SYTL2, SYVN1, TAFA2, TBX2, TBX4, TDRD5, TEX14, TEX2, TFAP2C, TGFB2, TGFB3, THAP12, THEM4, TIPE3, TLK2, TMEM183A, TMEM260, TMEM81, TMOD2, TMOD3, TNNI1, TOP1, TOR1AIP1, TOR1AIP2, TPM3, TPT1, TPX2, TRIM33, TRIM37, TSC22D1, TSG101, TSHB, TSHZ2, TSPAN2, TTC6, TTLL5, TTLL9, TUBD1, TUFT1, UEVLD, USH2A, USP14, USP32, USP8, UVRAG, VAC14, VANGL1, VAPB, VAV3, VMP1, VPS45, VRTN, WDR72, WDR74, WWOX, XKR7, XPR1, YBEY, YPEL2, ZBP1, ZC3H13, ZCRB1, ZDHHC13, ZFP64, ZFYVE1, ZHX3, ZMYND8, ZNF205, ZNF217, ZNF229, ZNF254, ZNF281

Column: srep00875-s3.xls-CEBP-Time_4
Caption: Supplementary InformationSuppl. File 2
Genes (349): ABCA8, ABTB3, ADCK1, AGBL4, AMPD1, ANKRD11, ANP32E, AP4B1, APCDD1L, APP, APPBP2, ARFGEF2, ARHGAP28, ARHGAP5, ARID4A, ARID4B, ARNT, ASTN1, ATP1A1, ATP2B4, ATP4A, ATP8B4, ATP9A, AVPR1A, AVPR1B, B3GALT2, BAGE, BCAS1, BCAS2, BCAS3, BCAS4, BCL2L15, BCL9, BMP7, BRIP1, BRMS1L, BTBD7, C1orf116, C1orf21, C4BPA, CA10, CA4, CACNA1E, CAPN5, CASQ2, CBLN4, CCDC177, CCDC181, CCN1, CD2, CDC27, CDC73, CDH13, CDH2, CDH4, CEP128, CERS2, CFH, CHCT1, CHD1L, CHEK2, CIMIP1, CPSF6, CR2, CRISPLD2, CRNN, CSDE1, CSRP1, CTCFL, CYP24A1, DCLRE1B, DEFB121, DENND2C, DEXI, DKK3, DLST, DMXL2, DNAJA3, DOK5, DTD1, DTWD1, EDN3, EEIG2, EFCAB13, EFCAB3, EHF, EIF2B2, EIF4B, EMSY, ERGIC3, ESD, ESR2, ESRRG, EYA2, F3, FAABTP, FAM163A, FAM217B, FANCA, FANK1, FBXO31, FIBIN, FJX1, FMO3, FOXA1, FOXA2, FOXN3, FREM2, FRMD6, FUT8, GAB2, GABPB2, GET1, GINS2, GNB5, GNG2, GPATCH2, GPHN, GPR52, HCK, HDC, HEATR6, HIPK1, HIVEP3, HLF, HRNR, HTR2A, HYDIN, IER5, INTS2, IRF8, ITGA10, ITPK1, ITPR2, JPH3, KCND3, KCNH5, KCNH6, KCNK2, KCNT2, KIAA0513, KIF16B, KRT27, KRT36, KRT78, L3MBTL4, LAMC1, LDHA, LEMD1, LHX8, LHX9, LPCAT3, LPIN3, LRCH1, LRFN5, LRRC42, LRRC4C, LRRC74A, LRRIQ1, LTBP2, LYPLAL1, LYSMD2, MAB21L3, MACROD1, MAF, MAGI3, MAN1C1, MAPKAPK2, MARCHF10, MC3R, MDGA2, MED13, MFAP4, MIPOL1, MIS18BP1, MON1B, MPHOSPH6, MPPED2, MRGBP, MRPL48, MSRB3, MTIF3, MYLK2, MYO5A, NACA2, NAP1L1, NAP1L4, NBPF10, NBPF11, NBPF20, NCOA3, NELL1, NGF, NHLH2, NKX2-3, NLE1, NMNAT2, NOTCH2, NPEPL1, NR5A2, NRAS, NRXN3, NTNG1, ODR4, OLFML3, ONECUT1, OR9K2, OTOR, PARD6B, PARN, PARVA, PCK1, PCNX4, PDE3A, PDE4DIP, PDILT, PDZK1, PECAM1, PELI2, PFDN4, PGF, PHACTR3, PHTF1, PICALM, PKP1, PLA2G4A, PLAAT5, PLCG1, PMEPA1, POLR3GL, POTEB, PPFIA2, PPM1A, PPM1D, PPM1E, PRELID3B, PREX1, PRIMA1, PRKCH, PRMT6, PRORP, PRPF40B, PSMA1, PSMB4, PTPN1, PTPN22, PTPRM, PTPRT, RAB22A, RAD51B, RAD51C, RAP1B, RBFOX1, RBM38, REG4, RGS2, RGS5, RGS6, RGS8, RGSL1, RIPOR3, RPS6KB1, RRP15, RSBN1, RTEL1, SCYL2, SEC22B, SERP2, SIKE1, SIPA1L1, SIX4, SKA2, SKAP1, SLC22A15, SLC24A4, SLC25A24, SLC27A2, SLC6A5, SNX5, SP7, SPATA17, SPATA7, SPG7, SPO11, SPPL2A, SPTLC2, SRGAP1, SSTR1, STN1, STX16, STX6, SULF2, SUSD6, SYCP1, SYT6, SYTL2, TASP1, TBX2, TBX4, TCHHL1, TEX14, TEX2, TFAP2C, TGFB2, TIPE2, TIPE3, TMEM260, TMTC2, TPX2, TRHDE, TRIM33, TRIM37, TRPM7, TSC22D1, TSHB, TSHZ2, TSPAN2, TTC6, TTLL5, TUBD1, UBASH3A, USH1C, USH2A, USP14, USP15, USP32, USP8, UVRAG, VAC14, VANGL1, VAPB, VAV3, VMP1, VTCN1, WDR25, WDR72, WDR74, WIF1, WWOX, WWP2, XCL1, ZBP1, ZBTB1, ZC3H13, ZCCHC14, ZMYND8, ZNF10, ZNF217, ZNF254

Column: srep00875-s3.xls-CEBP-Time_24
Caption: Supplementary InformationSuppl. File 2
Genes (255): ADAM30, ADAMTS18, ADAR, AMPD1, AP1G1, AP4B1, AP4E1, APCDD1L, APP, APPBP2, ARFGEF2, ARL4D, ARPP19, ASTN1, ATOSA, ATP1A1, ATP4A, ATP8B4, BAGE, BAGE4, BAZ1A, BCAS1, BCAS2, BCAS3, BCAS4, BCL2L1, BCL2L15, BCL9, BMP7, BRIP1, C1orf21, CA4, CACNA1C, CACNA1E, CASQ2, CBLN4, CCM2L, CD160, CDC27, CDH13, CDYL2, CEP128, CHCT1, CHD6, CHEK2, CIMIP1, CLTC, CRNN, CSDE1, CTCFL, CYP19A1, CYP24A1, DCC, DCLRE1B, DDX59, DEFB118, DEFB119, DEFB121, DEFB123, DENND2C, DHX32, DHX40, DLST, DMXL2, DNAJB13, DOK5, DPF3, DTWD1, DYNLRB2, EEIG2, ESD, ESR2, EYA2, F13B, FAM163A, FAM227B, FANK1, FBLN5, FCHSD2, FGF7, FOS, FOXA1, GABPB2, GLDN, GNAS, GNB5, GPATCH2, GPHB5, GPHN, GSTZ1, GTF2A1, HDC, HEATR6, HIPK1, HM13, HRNR, HSBP1, HTR2A, HYDIN, IER5, INTS2, KCND3, KCNH5, KCNJ4, KCNT2, KCTD4, KMT5B, KTN1, LCP1, LEO1, LIN52, LRCH1, LRRC42, LRRN2, MAB21L3, MC3R, MED13, MED6, MIA2, MICAL2, MIMS2, MIPOL1, MTIF3, MYLK2, MYO5A, MYO5C, NACA2, NBPF1, NBPF10, NBPF11, NBPF15, NBPF20, NBPF4, NCOA3, NELL1, NGF, NHLH2, NLE1, NOTCH2, NPEPL1, NRAS, NRXN3, NTNG1, OLFML3, P2RY6, PARD6B, PARN, PCK1, PDE3A, PDE4DIP, PECAM1, PFDN4, PHTF1, PIK3C2B, PKP1, PLCG2, PLEKHG3, PLEKHH1, PMEPA1, PPM1D, PPM1E, PPP2R5E, PREX1, PRMT6, PRRX1, PTPN22, PTPRC, PTPRT, PTRH2, RAB22A, RAB3IP, RAD51C, RAE1, RALGAPA1, RBM38, REG4, RELT, RGL1, RIPOR3, RPS6KB1, RSBN1, RTEL1, RUBCNL, S100A11, SAMD15, SCG3, SEC14L1, SEC16B, SEC22B, SHCBP1L, SIKE1, SKA2, SLC22A15, SLC25A21, SLC25A24, SLC25A44, SLC27A2, SLC39A9, SNX27, SPO11, STX16, STX6, SULF2, SYCP1, SYNJ2BP, SYT6, TAFA2, TBX2, TBX4, TCHHL1, TDRKH, TEAD1, TEX14, TEX2, TIPE3, TMOD2, TMX1, TNFSF18, TOP1, TPX2, TRIM33, TRIM37, TRPM7, TSHB, TSHR, TSHZ2, TSPAN2, TTC6, TTC7B, TTLL5, TTLL9, TUBD1, UBE2T, USP14, USP32, USP50, USP8, UVRAG, VAC14, VANGL1, VAPB, VAV3, VMP1, WDR72, WDR74, XKR7, XPR1, YPEL2, ZBP1, ZFP64, ZHX3, ZMYND8, ZNF217, ZNF229, ZNF254

Column: srep00875-s3.xls-ER-Time_0
Caption: Supplementary InformationSuppl. File 2
Genes (158): ACER3, AMPD1, AP4B1, AP4E1, APCDD1L, APPBP2, ARFGEF2, ATOSA, ATP1A1, ATP8B4, ATP9A, BAGE, BCAS1, BCAS2, BCAS3, BCAS4, BCL2L1, BCL2L15, BMP7, BRIP1, CA4, CACNA1C, CACNA1E, CASQ2, CDC27, CHCT1, CHD6, CIMIP1, CLMN, CLTC, CSDE1, CSRP1, CTCFL, CUL2, CYP24A1, DCLRE1B, DEFB121, DENND2C, DGCR6, DMXL2, DOK5, DTWD1, ESD, EYA2, FAM227B, FANK1, FOS, FOXA1, GDPD4, GLDN, GPHRB, HAO1, HEATR6, HFM1, HIPK1, HMCN1, HRNR, HTR2A, HYDIN, INTS2, KCND3, LCOR, LEO1, LIN52, LRCH1, LRFN5, LRRC42, LRRC49, LUZP2, MAB21L3, MACROD2, MAGI3, MED13, MED6, MIMS2, MIPOL1, MTIF3, MYO5A, MYOM1, NACA2, NBPF1, NBPF11, NBPF15, NBPF20, NBPF4, NCOA3, NHLH2, NIBAN1, NOTCH2, NPEPL1, NRAS, NRXN3, NTNG1, OLFML3, ONECUT1, PARD6B, PCK1, PDE4DIP, PECAM1, PFDN4, PLEKHB1, PLEKHO1, PMEPA1, PPM1D, PPM1E, PREX1, PRKAB2, PRMT6, PSMA6, PTPN22, PTPRT, RAB22A, RAD51B, RAD51C, RBM38, REG4, RIPOR3, RPS6KB1, RSBN1, SEC22B, SETDB1, SIKE1, SKA2, SLC22A15, SLC25A24, SLC27A2, SPO11, STX16, STX6, SULF2, SYCP1, SYT6, TBX2, TBX4, TCHHL1, TEX14, TEX2, TIPE3, TMOD2, TOP1, TRIM33, TRIM37, TSG101, TSHB, TSPAN2, TTC6, TUBD1, USP14, USP32, USP50, VANGL1, VAPB, VAV3, VMP1, VPS45, ZBP1, ZMYND8, ZNF217

Column: srep00875-s3.xls-ER-Time_1
Caption: Supplementary InformationSuppl. File 2
Genes (229): AAAS, ACP6, AMPD1, AP4B1, APCDD1L, APPBP2, ARFGEF2, ARRB1, ASTN1, ATOSA, ATP1A1, ATP2C2, ATP8B4, AVPR1A, BAGE, BAGE4, BCAS1, BCAS2, BCAS3, BCAS4, BCL2L1, BCL2L15, BCL9, BMP7, BRIP1, C1orf116, C1orf21, C4BPA, CA4, CACNA1C, CACNA1E, CACNA1S, CASQ2, CAT, CBLN4, CCM2L, CD58, CDC27, CDC50B, CDH13, CDYL2, CEP128, CHCT1, CHD6, CIMIP1, COTL1, COX8C, CR2, CRNN, CROCC, CSDE1, CSRP1, CTCFL, CUL2, CYP24A1, DCLRE1B, DEFB118, DEFB121, DEFB123, DENND2C, DGCR6, DHX40, DIO2, DMXL2, DNM3, DOK5, DPT, DSCAM, DUSP15, EIF4B, ESD, EYA2, FAM227B, FANK1, FGF7, FLG2, FOXA1, GABPB2, HEATR6, HFM1, HIPK1, HM13, HMCN1, HORMAD1, HRNR, HTR2A, HYDIN, IL24, INTS2, INTS4, IRF8, IVNS1ABP, KCND3, KIAA0586, KIF16B, KLHL36, LCOR, LDHD, LEO1, LIN7A, LRCH1, LRRC42, LRRC4C, MAB21L3, MAPK6, MBIP, MED13, METTL9, MIPOL1, MLH3, MNAT1, MRC2, MTIF3, MYO5A, NACA2, NBPF1, NBPF10, NBPF11, NBPF15, NBPF20, NBPF4, NCOA3, NFATC2, NGF, NHLH2, NIBAN1, NOTCH2, NPEPL1, NRAS, NRXN3, NTNG1, OLFML3, ONECUT1, P2RY2, P2RY6, PARD6B, PCK1, PCNX1, PDC, PDE4DIP, PECAM1, PFDN4, PHACTR3, PHTF1, PKP1, PLA2G4A, PLCG1, PLD4, PMEPA1, PPFIA1, PPM1D, PPM1E, PREX1, PRMT6, PRR13, PTPN22, PTPRT, RAB22A, RAB29, RAB6A, RAD51B, RAD51C, RAE1, RBM38, REG4, REN, RGS16, RGS2, RIPOR3, RPS3, RPS6KB1, RSBN1, S100A10, S100A11, SDR42E1, SEC22B, SERPINA1, SIKE1, SIPA1L1, SKA2, SLC22A15, SLC25A21, SLC25A24, SLC27A2, SP1, SPO11, SRP54, STX16, SULF2, SYCP1, SYT6, TBX2, TBX4, TEAD1, TEX14, TEX2, THEM4, THEM5, TMEM9, TMOD3, TOP1, TPT1, TPX2, TRIM33, TRIM37, TSC22D1, TSHB, TSPAN2, TTC6, TUBD1, TUFT1, USP14, USP32, UVRAG, VAC14, VANGL1, VAPB, VAV3, VMP1, WDR72, WWOX, XPR1, YPEL2, ZBP1, ZC3H11A, ZHX3, ZMYND8, ZNF217, ZNF281

Column: srep00875-s3.xls-ER-Time_4
Caption: Supplementary InformationSuppl. File 2
Genes (195): ADAM30, AMPD1, AP4B1, AP4E1, APCDD1L, APPBP2, ARFGEF2, ATP1A1, ATP6V1D, ATP8B4, ATP9A, BAGE, BAGE4, BATF, BCAS1, BCAS2, BCAS3, BCAS4, BCL2L15, BMAL1, BMP7, BRIP1, BRMS1L, BTG2, CA4, CACNA1C, CACNA1E, CALML3, CAMK1D, CASQ2, CD44, CD58, CD5L, CDC16, CDC27, CDH13, CDYL2, CENPN, CHCT1, CIITA, CIMIP1, CSDE1, CTCFL, CTSZ, CUL2, CYP19A1, CYP24A1, DCLRE1B, DEFB118, DENND2C, DGCR6, DOK5, DSCAM, EDN3, EEIG2, EIF4B, ENSA, ENTPD6, EYA2, FAM227B, FANK1, FOXA1, FOXN3, FREM2, FUT8, GNAS, GNB5, GPATCH2, HEATR6, HFM1, HIPK1, HIVEP3, HLF, HMCN1, HS3ST4, HYDIN, IL24, INSC, INTS2, INTS4, ITGA10, KCND3, KRT27, KRT36, KRT81, L3MBTL4, LCOR, MAB21L3, MAGI3, MAPK6, MC3R, MED13, MLH3, MPPED2, MTHFSD, MX1, MYEOV, MYO5C, NACA2, NAP1L1, NBPF1, NBPF11, NBPF20, NCOA3, NGF, NHLH2, NPEPL1, NRAS, NRXN3, NTNG1, OLFML3, OR9K2, OTOR, PAK5, PARD6B, PARVA, PCK1, PDC, PDE4DIP, PECAM1, PFDN4, PICALM, PLA2G4A, PLCB4, PLEKHG3, PMEPA1, POLR3GL, PPM1D, PPM1E, PRELID3B, PREX1, PRKCH, PRMT6, PTPN22, PTPRT, PWWP2B, RAB22A, RAD51C, RASAL2, RBM38, RGS2, RGS4, RGS7, RIPOR3, RPL10L, RPS6KB1, RSBN1, SBSN, SEC22B, SERPINA9, SIKE1, SKA2, SLC22A15, SLC24A4, SLC25A21, SLC25A24, SLC27A2, SNX6, SP1, SPCS2, SPG7, SPO11, SPPL2A, SRGAP1, STX16, STX6, SULF2, SYCP1, SYT6, TBX2, TBX4, TEX14, TRIM33, TRIM37, TRPM7, TSPAN2, TTC6, TUBD1, USP14, USP15, USP32, USP50, UVRAG, VANGL1, VAPB, VAV3, VMP1, WDR25, WSCD1, WWOX, XPR1, ZBP1, ZBTB1, ZMYND8, ZNF217

Column: srep00875-s3.xls-ER-Time_24
Caption: Supplementary InformationSuppl. File 2
Genes (165): ADAMTS18, AMPD1, AP4B1, APCDD1L, APPBP2, ARFGEF2, ARNT, ATP1A1, ATP8B4, BAGE, BCAS1, BCAS2, BCAS3, BCAS4, BCL2L1, BCL2L15, BMP7, BRIP1, C1orf21, CA4, CACNA1C, CACNA1E, CASQ2, CCM2L, CD160, CDC27, CHCT1, CHD1L, CHD6, CIMIP1, CSDE1, CTCFL, CYP19A1, CYP24A1, DCLRE1B, DEFB121, DEFB123, DENND2C, DGCR6, DMXL2, DOK5, DTWD1, EEIG2, ESD, EYA2, FAM227B, FANK1, FOXA1, GABPB2, GNAS, HEATR6, HFM1, HIPK1, HM13, HMCN1, HRNR, HTR2A, HYDIN, IL24, INTS2, KCND3, KCNJ4, LCOR, LRCH1, LRRC42, MAB21L3, MC3R, MED13, METTL9, MIPOL1, MTIF3, MYO5A, MYO5C, NACA2, NBPF1, NBPF10, NBPF11, NBPF15, NBPF20, NCOA3, NELL1, NHLH2, NOTCH2, NPEPL1, NRAS, NRXN3, NTNG1, ODAD2, OLFML3, PARD6B, PC, PCK1, PDE4DIP, PECAM1, PFDN4, PMEPA1, POLR3C, PPFIA1, PPM1D, PPM1E, PREX1, PRMT6, PTPN22, PTPRT, PTRH2, RAB22A, RAD51B, RAD51C, RAE1, RBM38, REM1, RIPOR3, RPS6KB1, RSBN1, RUBCNL, S100A10, S100A11, SCG3, SEC16B, SEC22B, SHCBP1L, SIKE1, SKA2, SLC22A15, SLC25A21, SLC25A24, SLC27A2, SLC39A9, SPCS2, SPO11, STX16, STX6, SULF2, SYCP1, SYNJ2BP, SYT6, TBX2, TBX4, TEX14, TEX2, TGFB2, TLK2, TMOD2, TMX1, TNNT2, TPX2, TRIM33, TRIM37, TSEN15, TSHB, TSPAN2, TTLL9, TUBD1, UBE2T, USP14, USP32, VAC14, VANGL1, VAPB, VAV3, VMP1, XPR1, ZBP1, ZMYND8, ZNF217

Column: srep00875-s3.xls-GATA3-Time_0
Caption: Supplementary InformationSuppl. File 2
Genes (283): ACER3, ACP6, AMHR2, AMPD1, ANKRD11, AP4B1, AP4E1, APCDD1L, APPBP2, ARFGEF2, ARL4D, ARPP19, ARRB1, ATOSA, ATP1A1, ATP4A, ATP8B4, BAGE, BAGE4, BATF, BCAS1, BCAS2, BCAS3, BCAS4, BCL2L1, BCL2L10, BCL2L15, BMP7, BRINP2, BRIP1, C14orf39, C1orf116, CA4, CACNG5, CASQ2, CBLN4, CD160, CD55, CDC27, CDC50B, CDH13, CDH26, CELF3, CFHR5, CHCT1, CHD6, CHEK2, CIMIP1, CLMN, CLTC, COP1, COX16, CRNN, CSDE1, CSRP1, CTCFL, CTSK, CYP19A1, CYP24A1, DCLRE1B, DEFB118, DEFB121, DEFB123, DENND2C, DGCR6, DHX32, DHX40, DMXL2, DOK5, DTWD1, DUSP15, EFCAB3, ESD, EYA2, FAM163A, FAM217B, FAM227B, FANK1, FBXO31, FBXO33, FGF7, FLG2, FOS, FOXA1, GABPB2, GLDN, GNAS, GPHN, GPHRB, HAO1, HCK, HDC, HEATR6, HFM1, HIPK1, HMGCS2, HRNR, HSPA2, HTR2A, HYDIN, ID1, IER5, INTS2, INTS4, IRF2BPL, KCND3, KCNJ4, KCNK13, KCNK2, KDM5B, KIF14, KLHL20, L3HYPDH, LAMC1, LEMD3, LEO1, LIMA1, LRCH1, LRRC42, LRRN2, LYPLAL1, LYSMD2, MAB21L3, MAGI3, MAPK6, MBIP, MED13, MIMS2, MIPOL1, MLYCD, MPHOSPH6, MRPL48, MRPL9, MTIF3, MYO5A, MYO5C, NACA2, NBPF1, NBPF10, NBPF11, NBPF15, NBPF20, NBPF4, NCOA3, NEK7, NGF, NHLH2, NIBAN1, NLE1, NOTCH2, NPEPL1, NR5A2, NRAS, NRXN3, NTNG1, NUCKS1, NUMB, OLFML3, ONECUT1, PAAF1, PAPPA2, PARD6B, PARN, PCK1, PCNX1, PDE3A, PDE4DIP, PECAM1, PEX11B, PFDN4, PHACTR3, PHTF1, PHYHIPL, PLEKHB1, PLEKHO1, PMEPA1, POLR3C, POTEB, PPFIA1, PPM1D, PPM1E, PPP2R5E, PRDM15, PRDX6, PRELID3B, PREX1, PRKAB2, PRKCH, PRMT6, PTPN22, PTPRC, PTPRT, PTRH2, QSOX1, RAB22A, RAD51B, RAD51C, RAE1, RALGAPA1, RBM38, REG4, RELT, RIPOR3, RPS6KB1, RSBN1, RTEL1, S100A10, S100A11, SCG3, SEC16B, SEC22B, SERPINC1, SF3B4, SHCBP1L, SIKE1, SKA2, SLC22A15, SLC25A21, SLC25A24, SLC25A44, SLC27A2, SPO11, SPPL2A, SPTLC2, SRGAP1, STX16, STX6, SULF2, SYCP1, SYCP2, SYT6, TAFA2, TBX2, TBX4, TCHHL1, TEX14, TEX2, TFAP2C, TGFB2, THEM4, TIPE3, TLK2, TMOD2, TMOD3, TMX4, TOP1, TPX2, TRIM33, TRIM37, TRPM7, TSG101, TSHB, TSHR, TSHZ2, TSPAN2, TTC6, TTLL5, TUBD1, USP14, USP15, USP32, USP50, USP8, UVRAG, VAC14, VANGL1, VAPB, VASH1, VAV3, VMP1, VPS45, WDR72, WDR74, XPR1, ZBP1, ZBTB1, ZC3H13, ZFP64, ZFYVE26, ZHX3, ZMYND8, ZNF217, ZNF254

Column: srep00875-s3.xls-GATA3-Time_1
Caption: Supplementary InformationSuppl. File 2
Genes (435): AAMDC, ACBD6, ACE, ADAM21, ADAMTSL4, ADAT1, ADORA1, AMPD1, ANP32E, AP4B1, AP4E1, APCDD1L, APPBP2, ARFGEF2, ARL4D, ARPP19, ASTN1, ATOSA, ATP1A1, ATP4A, ATP6V1G3, ATP8B4, AVPR1A, BAGE, BAGE4, BATF, BCAS1, BCAS2, BCAS3, BCAS4, BCL2L1, BCL2L10, BCL2L15, BMP7, BRINP3, BRIP1, BRMS1L, BTBD7, BTG2, BTRC, C1orf116, C1orf21, C1orf53, C1orf54, CA4, CACNA1E, CAMSAP2, CAND1, CASQ2, CBLN4, CBY2, CCDC177, CCDC83, CCN1, CCND1, CCNK, CD160, CD1E, CD44, CD55, CD58, CDC27, CDC50B, CDH13, CDKL1, CDKN3, CDYL2, CEP128, CGN, CHCT1, CHD1L, CHD6, CHEK2, CIMIP1, CIPC, CLEC14A, CLTC, CPSF2, CR2, CRISPLD2, CRNN, CSDE1, CSRP1, CTCFL, CTSS, CYB561, CYB5R1, CYP19A1, CYP24A1, DBNDD1, DCAF4, DCAF5, DCLRE1B, DDHD1, DDX59, DEFB118, DEFB119, DEFB121, DEFB123, DENND2C, DGCR6, DGLUCY, DHX32, DHX40, DHX9, DIP2B, DLST, DMXL2, DNM3, DOK5, DPF3, DPY19L2, DSCAM, DTWD1, DYNLRB2, EGLN3, EIF4B, ELF5, EMSY, ENSA, EP400, ESD, ESR2, EVL, EYA2, FAM227B, FANCM, FANK1, FASLG, FBXO33, FCHSD2, FGF7, FLG2, FLRT2, FMO2, FMO5, FMOD, FOXA1, FRMD6, FUT8, GABPB2, GAS2, GDAP2, GJA5, GLDN, GNAS, GNB5, GNS, GPATCH2L, GPHN, GPR37L1, GTF2A1, GTF3C1, HAO1, HCK, HDC, HEATR6, HECTD2, HFM1, HIPK1, HJV, HM13, HMCN1, HMGCS2, HOXC13, HRNR, HSD17B2, HTR2A, HYDIN, IER5, INTS2, INTS4, IVNS1ABP, JDP2, JKAMP, KCND3, KCNH5, KCNJ4, KCNK2, KCNT2, KIF16B, KIF5B, KRT6C, KRT8, KTN1, LAMC1, LAMC2, LCP1, LDHAL6A, LEO1, LIMA1, LRCH1, LRFN4, LRFN5, LRRC42, LYSMD2, MAB21L3, MACROD2, MAF, MAGI3, MAPK6, MARCHF10, MBIP, MBTPS1, MC3R, MCL1, MED13, METTL15, MIDEAS, MIMS2, MIPOL1, MON2, MPHOSPH6, MR1, MRC2, MSRB3, MTHFSD, MTIF3, MYLK2, MYO5A, MYO5C, MYOM1, NACA2, NAV1, NAV2, NBPF1, NBPF10, NBPF11, NBPF15, NBPF20, NBPF4, NCOA3, NEK7, NELL1, NFATC2, NGF, NHLH2, NIBAN1, NLE1, NOTCH2, NPEPL1, NR5A2, NRAS, NRXN3, NTNG1, NUMB, OLFML3, ONECUT1, OTUD7B, P4HA3, PAMR1, PAPPA2, PARD6B, PARN, PCK1, PCNX1, PDE3A, PDE4DIP, PDZK1, PECAM1, PFDN4, PHACTR3, PHGDH, PHOX2A, PHTF1, PICALM, PLCB1, PLCG1, PLD4, PLEKHA6, PLEKHB1, PLEKHG3, PLEKHH1, PLEKHO1, PLXDC2, PMEPA1, POGZ, PPFIA1, PPM1A, PPM1D, PPM1E, PPP1R12B, PPP1R15B, PREX1, PRKAB2, PRKCH, PRMT3, PRMT6, PRR11, PSMA6, PSMA8, PTPN22, PTPRC, PTPRM, PTPRT, RAB22A, RAB3IP, RAB6A, RABGAP1L, RAD51B, RAD51C, RAE1, RASAL2, RBM38, RCE1, REG4, RELT, RGS6, RHEX, RIPOR3, RNF115, RO60, RPRD2, RPS6KB1, RSBN1, RTEL1, RUBCNL, S100A10, S100A11, SCG3, SDR42E1, SEC16B, SEC22B, SEL1L, SETDB1, SF3B4, SIKE1, SIPA1L1, SIX1, SIX6, SKA2, SKAP1, SLC11A2, SLC22A15, SLC25A21, SLC25A24, SLC25A44, SLC27A2, SLC38A1, SLC38A6, SLC60A1, SLC8A3, SLIRP, SMG8, SORCS1, SOX6, SP1, SPATA17, SPO11, SPPL2A, SPTLC2, SRGAP1, SRP54, STON2, STX16, STX6, SUCO, SULF2, SYCP1, SYCP2, SYT16, SYT6, SYTL2, SYVN1, TAFA2, TBX2, TBX4, TC2N, TCF25, TCHHL1, TEAD1, TEX14, TEX2, TGFB2, THEM4, THEM5, TIPE3, TLK2, TMEM183A, TMEM260, TMEM9, TMOD2, TMOD3, TNFAIP2, TNNI1, TOP1, TPM3, TPT1, TPX2, TRIM33, TRIM37, TSG101, TSHB, TSHZ2, TSPAN2, TTC17, TTC6, TTC7B, TTLL5, TTLL9, TUBD1, TUFT1, UEVLD, UNC79, USH2A, USP14, USP32, UVRAG, VAC14, VANGL1, VAPB, VAV3, VMP1, VPS45, VRTN, WDR20, WDR72, WDR74, WIF1, WWOX, XPR1, YPEL2, ZBP1, ZBTB1, ZBTB25, ZC3H11A, ZC3H13, ZCRB1, ZFP64, ZFYVE1, ZHX3, ZMYND8, ZNF217, ZNF254, ZNF281
